Paper: PMC4029581 (part 1 of 2)
Gene lists read by software from the paper's tables and supplementary files (Rummagene). Names were converted to human gene symbols, whatever the organism studied; row order is not kept.

Column: pone.0096139.s003.xlsx-Sheet1-Supplementary_Table_S3_Genes_up_at_least_5-fold_in_pairwise_comparisons_between_two_fetal_astrocyte_and_two_NSC_samples
Caption: higher in both fetal astrocyte samples in pairwise comparisons to the two NSC samples (**Table S3**)  Genes up at least 5-fold in pairwise comparisons between two fetal astrocyte and two NSC samples. (XLSX)  Click here for additional data file
Genes (318): ABCC3, ACCS, ACOX2, ACTC1, ADORA1, ADORA2B, ADRA1B, ADRB2, AFAP1L2, AFF2, AHNAK2, AKR1C3, ALDH1A3, ANO1, ANO4, ANXA4, APCDD1L, ARHGAP22, ARHGEF3, ARHGEF35, ARL4C, ATG4A, B3GALNT1, B4GALT1, BACE2, BBOX1, BCL6, BEND6, BHLHE40, BHLHE41, BLVRB, C11orf87, C1QL1, C1orf94, C5orf46, C6orf141, CA12, CABP7, CAVIN3, CBR1, CCDC9B, CCL2, CD164, CD2AP, CD44, CD59, CD74, CD9, CDH13, CDKN2A, CDKN2B, CFI, CLDN11, CLDN23, CNIH3, CNR1, COBL, COL1A1, COL22A1, COL5A1, COL6A3, COLEC12, COMT, CPA4, CPQ, CRYAB, CSDC2, CTHRC1, CTSO, CTSZ, CXCL12, CXCL14, DACT1, DKK3, DLK1, DMRTA2, DNAJA4, DNM3, DPF3, DUSP23, DYNLT3, ECHDC2, ECHDC3, EDN1, EDNRA, EFEMP1, EFNA1, EHD2, EHD3, EMX2, ERAP2, ERV3-1, EVA1C, F2RL1, F3, FAIM, FAM107A, FAM20C, FAM50B, FBLN5, FBXO32, FBXO4, FLG, FLNC, FNDC1, FOXD1, FOXG1, GABBR2, GALNT5, GAS6, GBP1, GBP2, GBP3, GBP5, GCNT1, GFAP, GFPT2, GJB2, GLIPR1, GLT8D2, GPX7, GRB14, GRIK5, GRPR, HEPACAM, HEY1, HLA-DMA, HLA-DMB, HLA-DOA, HLA-DPA1, HLA-DRA, HLA-DRB4, HLA-F, HMOX2, HOMER2, HOPX, HSPA1A, HSPA2, HSPB6, IAH1, IFI44, IFI44L, IGFBP7, IL1R1, IL6, INSYN2A, IRAK2, IRS2, ITGA11, ITGA3, JADE2, JPH1, KCNK1, KCNK2, KLF5, KRT80, L3HYPDH, LAYN, LGALS1, LGALS3, LGALS3BP, LGALS8, LHX2, LMNA, LMO2, LRFN5, LRP1B, LRRC3B, LTBP2, MALL, MAP1LC3A, MAP3K5, MBP, MCAM, MDGA1, ME1, ME3, MET, MFAP4, MFAP5, MGMT, MLPH, MMP7, MOCOS, MORC4, MT1A, MT2A, MTMR11, MVP, MX1, MYLK, NABP1, NCEH1, NFIC, NFIX, NIBAN1, NIPAL3, NME3, NNAT, NNMT, NPAS2, NPY, NR2E1, NTNG1, OCA2, OCIAD2, OLFML2A, OSBP2, OSBPL10, OTX1, P4HA2, PAMR1, PCOLCE2, PDE1C, PDGFRA, PDLIM4, PEG3, PERP, PHF11, PID1, PLAAT4, PLAU, PLD6, PLIN2, PLOD2, PLP2, PLPPR4, PMEPA1, PMP2, PMP22, POLD4, POSTN, PPIC, PRDM16, PRICKLE2, PRRX1, PRUNE2, PSMB8, PTCHD1, PTGER4, PTGS2, PTHLH, PTPRE, RAB11FIP5, RAB38, RAB7B, RAMP1, RBKS, RCAN2, RETREG1, RGS4, RNF128, RPE65, RTN1, S100A11, S100A16, S100A6, SAMD9, SCG5, SERP2, SERPINA3, SETD6, SGK1, SHB, SIRPA, SLC16A4, SLC22A4, SLC22A5, SLC25A18, SLC25A43, SLC35F3, SLCO2A1, SLCO5A1, SMAGP, SOX15, SPOCD1, SPOCK2, SRGN, SRPX, SRPX2, SSH3, STC1, STEAP3, STOM, SYNC, SYNJ2, SYT17, TAGLN2, TCEAL2, TDRD7, TFAP2C, TGFA, TGFB3, TGFBI, TGM2, TM4SF1, TMEM108, TMEM163, TMT1B, TNFRSF10D, TNFSF4, TOR4A, TPD52L1, TPM2, TRAF3IP2, TSPO, TSPYL5, TSTD1, TUBA4A, TUSC1, UBASH3B, ULBP2, VAMP5, VSNL1, ZBTB20, ZFP3, ZNF135, ZNF703

Column: pone.0096139.s003.xlsx-Sheet1-Unnamed_5
Genes (309): ABCC3, ACCS, ACOX2, ACTC1, ADORA1, ADORA2B, ADRA1B, ADRB2, AFAP1L2, AFF2, AHNAK2, AKR1C3, ALDH1A3, ANO1, ANO4, ANXA4, APCDD1L, ARHGAP22, ARHGEF3, ARHGEF35, ARL4C, ATG4A, B3GALNT1, B4GALT1, BACE2, BBOX1, BCL6, BEND6, BHLHE40, BHLHE41, BLVRB, C1QL1, CA12, CABP7, CAVIN3, CBR1, CCL2, CD164, CD2AP, CD44, CD59, CD74, CD9, CDH13, CDKN2A, CDKN2B, CFI, CLDN11, CLDN23, CNIH3, CNR1, COBL, COL1A1, COL22A1, COL5A1, COL6A3, COLEC12, COMT, CPA4, CPQ, CRYAB, CSDC2, CTHRC1, CTSO, CTSZ, CXCL12, CXCL14, DACT1, DKK3, DLK1, DMRTA2, DNAJA4, DNM3, DPF3, DUSP23, DYNLT3, ECHDC2, ECHDC3, EDN1, EDNRA, EFEMP1, EFNA1, EHD2, EHD3, EMX2, ERAP2, ERV3-1, F2RL1, F3, FAIM, FAM107A, FAM20C, FAM50B, FBLN5, FBXO32, FBXO4, FLG, FLNC, FNDC1, FOXD1, FOXG1, GABBR2, GALNT5, GAS6, GBP1, GBP2, GBP3, GBP5, GCNT1, GFAP, GFPT2, GJB2, GLIPR1, GLT8D2, GPX7, GRB14, GRIK5, GRPR, HEPACAM, HEY1, HLA-DMA, HLA-DMB, HLA-DOA, HLA-DPA1, HLA-DRA, HLA-DRB4, HLA-F, HMOX2, HOMER2, HOPX, HSPA1A, HSPA2, HSPB6, IAH1, IFI44, IFI44L, IGFBP7, IL1R1, IL6, IRAK2, IRS2, ITGA11, ITGA3, JADE2, JPH1, KCNK1, KCNK2, KLF5, KRT80, LAYN, LGALS1, LGALS3, LGALS3BP, LGALS8, LHX2, LMNA, LMO2, LRFN5, LRP1B, LRRC3B, LTBP2, MALL, MAP1LC3A, MAP3K5, MBP, MCAM, MDGA1, ME1, ME3, MET, MFAP4, MFAP5, MGMT, MLPH, MMP7, MOCOS, MORC4, MT1A, MT2A, MTMR11, MVP, MX1, MYLK, NABP1, NCEH1, NFIC, NFIX, NIBAN1, NIPAL3, NME3, NNAT, NNMT, NPAS2, NPY, NR2E1, NTNG1, OCA2, OCIAD2, OLFML2A, OSBP2, OSBPL10, OTX1, P4HA2, PAMR1, PCOLCE2, PDE1C, PDGFRA, PDLIM4, PEG3, PERP, PHF11, PID1, PLAAT4, PLAU, PLD6, PLIN2, PLOD2, PLP2, PLPPR4, PMEPA1, PMP2, PMP22, POLD4, POSTN, PPIC, PRDM16, PRICKLE2, PRRX1, PRUNE2, PSMB8, PTCHD1, PTGER4, PTGS2, PTHLH, PTPRE, RAB11FIP5, RAB38, RAB7B, RAMP1, RBKS, RCAN2, RETREG1, RGS4, RNF128, RPE65, RTN1, S100A11, S100A16, S100A6, SAMD9, SCG5, SERP2, SERPINA3, SETD6, SGK1, SHB, SIRPA, SLC16A4, SLC22A4, SLC22A5, SLC25A18, SLC25A43, SLC35F3, SLCO2A1, SLCO5A1, SMAGP, SOX15, SPOCD1, SPOCK2, SRGN, SRPX, SRPX2, SSH3, STC1, STEAP3, STOM, SYNC, SYNJ2, SYT17, TAGLN2, TCEAL2, TDRD7, TFAP2C, TGFA, TGFB3, TGFBI, TGM2, TM4SF1, TMEM108, TMEM163, TMT1B, TNFRSF10D, TNFSF4, TPD52L1, TPM2, TRAF3IP2, TSPO, TSPYL5, TSTD1, TUBA4A, TUSC1, UBASH3B, ULBP2, VAMP5, VSNL1, ZBTB20, ZFP3, ZNF135, ZNF703

Column: pone.0096139.s004.xlsx-Sheet1-Supplementary_Table_S4_Expression_levels_of_transcription_factors_in_fetal_astrocytes_NSCs_and_neurons_and_astrocytes_differentiated_from_NSCs; pone.0096139.s004.xlsx-Sheet1-Unnamed_7
Caption: in fetal astrocytes we interrogated our datasets against a list of all human TFs (**Table S4**)  Expression levels of transcription factors in fetal astrocytes, NSCs, and neurons and astrocytes differentiated from NSCs. (XLSX)  Click here for additional data file
Genes (1856): ADAR, ADGRA1, ADNP, ADNP2, AEBP2, AFF1, AFF3, AFF4, AHCTF1, AHDC1, AHR, AIRE, AKAP8, AKAP8L, AKNA, ALX1, ALX3, ALX4, ANAPC2, ANKZF1, AP5Z1, APTX, AR, ARGFX, ARHGAP35, ARID2, ARID3A, ARID5B, ARNT, ARNT2, ARX, ASCL1, ASCL2, ASCL3, ASCL4, ASH1L, ATF1, ATF2, ATF3, ATF4, ATF5, ATF6, ATF6B, ATF7, ATMIN, ATOH1, ATOH7, ATOH8, ATXN7, BACC1, BACH1, BACH2, BARHL1, BARHL2, BARX1, BARX2, BATF, BATF2, BATF3, BAZ1A, BAZ1B, BAZ2A, BAZ2B, BBX, BCL11A, BCL11B, BCL3, BCL6, BCL6B, BCLAF1, BDP1, BEX1, BHLHE23, BHLHE40, BHLHE41, BLZF1, BMAL1, BMAL2, BMI1, BNC1, BNC2, BOD1L1, BOLA1, BOLA3, BPNT1, BRD2, BRD7, BRD8, BRD9, BRPF1, BRWD1, BSX, BTAF1, BTF3, BTG2, BUD31, BZW1, BZW2, CALCOCO1, CAMTA1, CAMTA2, CARHSP1, CASP8AP2, CASZ1, CBFA2T2, CBFB, CBLL1, CBLL2, CBX1, CBX2, CBX3, CBX4, CBX5, CBX6, CBX7, CBX8, CCDC71, CCNH, CD36, CDC5L, CDK7, CDK9, CDX1, CDX2, CDX4, CEBPA, CEBPB, CEBPE, CEBPG, CEBPZ, CENPB, CENPT, CERS2, CERS3, CERS4, CERS5, CERS6, CHAF1A, CHAF1B, CHAMP1, CHD1, CHD2, CHD4, CHD5, CHD6, CHD7, CHD8, CHD9, CHRAC1, CHURC1, CIC, CITED2, CITED4, CIZ1, CLOCK, CNBP, CNOT2, CNOT3, CNOT7, CNOT8, COPS2, COPS3, COPS4, CPSF4, CPSF4L, CPXCR1, CRAMP1, CREB1, CREB3, CREB3L1, CREB3L2, CREB3L3, CREB3L4, CREB5, CREBL2, CREBRF, CREBZF, CREG1, CREM, CRX, CSDC2, CSDE1, CTBP1, CTBP2, CTCF, CTCFL, CUL1, CUL2, CUL3, CUL4A, CUL4B, CUL5, CUX1, CUX2, CXXC1, CXXC4, CXXC5, DACH1, DACH2, DBP, DBX1, DBX2, DDIT3, DEAF1, DEK, DEPDC1, DEPDC1B, DEPDC4, DEPDC5, DEPDC7, DEPTOR, DHX34, DHX57, DISP3, DLX1, DLX2, DLX3, DLX4, DLX5, DLX6, DMAP1, DMBX1, DMC1, DMRT1, DMRT2, DMRT3, DMRTA1, DMRTA2, DMRTB1, DMRTC2, DMTF1, DNAAF9, DNAJC1, DNAJC2, DNAJC21, DOT1L, DPF1, DPF2, DPF3, DPRX, DR1, DRAP1, DRGX, DSP, DUS3L, DUSP12, DUXA, DVL1, DVL2, DVL3, DZIP1, DZIP1L, E2F1, E2F2, E2F3, E2F4, E2F5, E2F6, E2F7, E2F8, E4F1, EBF1, EBF3, EBF4, EDF1, EEA1, EEF1A1, EEF1A2, EEF1B2, EEF1D, EEF1E1, EEF1G, EGR1, EGR2, EGR3, EGR4, EHF, EIF3K, ELF1, ELF2, ELF3, ELF4, ELF5, ELK1, ELK3, ELK4, EMX1, EMX2, EN1, EN2, EOMES, EP400, EPAS1, ERF, ERG, ESR1, ESR2, ESRRA, ESRRB, ESRRG, ESX1, ETS1, ETS2, ETV1, ETV2, ETV3, ETV3L, ETV4, ETV5, ETV6, ETV7, EVX1, EVX2, EWSR1, EXOC2, EYA1, EYA2, EYA4, EZH1, EZH2, FAM170A, FAM171B, FARSA, FARSB, FBN1, FBXO41, FERD3L, FEV, FEZF1, FEZF2, FGD1, FIGLA, FIZ1, FLI1, FMNL2, FOS, FOSB, FOSL1, FOSL2, FOXA1, FOXA2, FOXA3, FOXB1, FOXB2, FOXC1, FOXC2, FOXD2, FOXD3, FOXD4, FOXD4L1, FOXD4L3, FOXD4L5, FOXD4L6, FOXE1, FOXE3, FOXF1, FOXF2, FOXG1, FOXH1, FOXI1, FOXI2, FOXJ1, FOXJ2, FOXJ3, FOXK1, FOXK2, FOXL1, FOXL2, FOXM1, FOXN1, FOXN2, FOXN3, FOXN4, FOXO1, FOXO3, FOXO4, FOXO6, FOXP1, FOXP2, FOXP3, FOXP4, FOXQ1, FOXR1, FOXR2, FOXS1, GABPA, GABPB1, GATA1, GATA2, GATA3, GATA4, GATA5, GATA6, GATAD1, GATAD2A, GATAD2B, GBX1, GBX2, GCM1, GCM2, GFI1, GFI1B, GLI1, GLI2, GLI3, GLI4, GLIPR1, GLIS1, GLIS2, GLIS3, GMEB1, GMEB2, GON4L, GPATCH8, GPR155, GRHL1, GRHL2, GRHL3, GRM6, GSC, GSC2, GSX1, GSX2, GTF2E2, GTF2F1, GTF2F2, GTF2H2, GTF2IRD2, GTF2IRD2B, GTF3A, GZF1, H1-0, H1-1, H1-10, H1-2, H1-3, H1-4, H1-5, H1-6, H1-8, HAND1, HAND2, HBP1, HDX, HELT, HELZ, HES1, HES2, HES3, HES4, HES5, HES6, HES7, HESX1, HEY1, HEY2, HEYL, HHEX, HIC1, HIC2, HIF1A, HIF3A, HIVEP1, HIVEP2, HIVEP3, HLA-DQB1, HLA-DQB2, HLA-DRB3, HLF, HLX, HMBOX1, HMG20A, HMG20B, HMGA1, HMGA2, HMGB1, HMGB2, HMGB3, HMGB4, HMX1, HMX2, HMX3, HNF1A, HNF1B, HNF4A, HNF4G, HOMEZ, HOPX, HOXA1, HOXA10, HOXA11, HOXA13, HOXA2, HOXA3, HOXA4, HOXA5, HOXA6, HOXA7, HOXA9, HOXB1, HOXB13, HOXB2, HOXB3, HOXB4, HOXB5, HOXB6, HOXB7, HOXB8, HOXB9, HOXC10, HOXC11, HOXC12, HOXC13, HOXC4, HOXC5, HOXC6, HOXC8, HOXC9, HOXD1, HOXD10, HOXD11, HOXD12, HOXD13, HOXD3, HOXD4, HOXD8, HOXD9, HP1BP3, HSF1, HSF2, HSF4, HSF5, ID1, ID2, ID3, ID4, IFI16, IKZF1, IKZF2, IKZF3, IKZF4, IKZF5, INF2, INSM1, INSM2, IQCN, IRF1, IRF2, IRF3, IRF4, IRF5, IRF6, IRF7, IRF8, IRF9, IRX1, IRX2, IRX3, IRX4, IRX5, IRX6, ISL1, ISL2, ISX, JAZF1, JDP2, JRKL, JUN, JUNB, JUND, KAT2B, KAT5, KAT6A, KAT6B, KAT7, KAT8, KCMF1, KIAA1549, KIN, KLF1, KLF10, KLF11, KLF12, KLF13, KLF14, KLF15, KLF16, KLF17, KLF2, KLF3, KLF4, KLF5, KLF6, KLF7, KLF8, KLF9, KMT2A, KMT2C, KNTC1, KRABD5, KRTAP5-1, KRTAP5-9, LARP1, LARP4, LARP6, LARP7, LBX1, LBX2, LCOR, LCORL, LEF1, LENG9, LGR4, LHX1, LHX2, LHX3, LHX4, LHX5, LHX6, LHX8, LHX9, LIN28A, LIN28B, LMX1A, LMX1B, LYL1, MACF1, MAEL, MAF, MAFA, MAFB, MAFF, MAFG, MAFK, MATR3, MAX, MAZ, MBD1, MBD2, MBD3, MBD4, MBNL1, MBNL2, MBNL3, MECOM, MECP2, MED17, MED7, MEF2A, MEF2B, MEF2C, MEF2D, MEIS1, MEIS2, MEIS3, MEOX1, MEOX2, MESP1, MESP2, MET, MGA, MGMT, MIDEAS, MIER1, MIER2, MIER3, MINK1, MIS18BP1, MITF, MIXL1, MKRN1, MKRN2, MKRN3, MKX, MLLT1, MLLT3, MLX, MLXIP, MLXIPL, MNT, MNX1, MRPL28, MRRF, MSC, MSGN1, MST1R, MSX1, MSX2, MTA1, MTA2, MTA3, MTF1, MXD1, MXD3, MXD4, MXI1, MYB, MYBL1, MYBL2, MYC, MYCL, MYCN, MYF5, MYF6, MYNN, MYOD1, MYOG, MYRF, MYRFL, MYSM1, MYT1, MYT1L, MZF1, NANOG, NCOA1, NCOA2, NCOA3, NCOR1, NCOR2, NEUROD1, NEUROD2, NEUROD4, NEUROD6, NEUROG1, NEUROG2, NEUROG3, NFAT5, NFATC1, NFATC2, NFATC3, NFATC4, NFE2, NFE2L1, NFE2L2, NFE2L3, NFIA, NFIB, NFIC, NFIL3, NFIX, NFKB1, NFKB2, NFRKB, NFX1, NFXL1, NFYA, NFYB, NFYC, NHLH1, NHLH2, NKRF, NKX2-1, NKX2-2, NKX2-3, NKX2-5, NKX2-6, NKX2-8, NKX3-1, NKX3-2, NKX6-1, NKX6-2, NKX6-3, NOBOX, NOC3L, NOC4L, NOCT, NOTO, NPAS1, NPAS2, NPAS3, NPAS4, NR0B1, NR0B2, NR1D1, NR1D2, NR1H2, NR1H3, NR1H4, NR1I2, NR1I3, NR2C1, NR2C2, NR2E1, NR2E3, NR2F1, NR2F2, NR2F6, NR3C1, NR3C2, NR4A1, NR4A2, NR4A3, NR5A1, NR5A2, NR6A1, NRF1, NRK, NRL, NSD2, NUFIP1, NUP42, OLIG1, OLIG2, OLIG3, ONECUT1, ONECUT2, ONECUT3, OSR1, OSR2, OTOP3, OTP, OTX1, OTX2, OVOL1, OVOL2, PARP12, PATZ1, PAWR, PAX1, PAX2, PAX3, PAX4, PAX5, PAX6, PAX7, PAX8, PAX9, PBRM1, PBX1, PBX2, PBX3, PBX4, PCGF6, PCSK6, PDS5B, PDX1, PGR, PHB2, PHF20, PHF21A, PHOX2A, PHOX2B, PIKFYVE, PITX1, PITX2, PITX3, PKHD1, PKHD1L1, PKNOX1, PKNOX2, PLAG1, PLAGL1, PLAGL2, PLEK, PLEK2, PLEKHA4, PLXNA1, PLXNA2, PLXNA3, PLXNA4, PLXNB1, PLXNB2, PLXNB3, PLXNC1, PLXND1, PMS1, POGK, POGZ, POLE3, POLE4, POLR1G, POLR2L, POU1F1, POU2F1, POU2F2, POU2F3, POU3F1, POU3F2, POU3F3, POU3F4, POU4F1, POU4F2, POU4F3, POU5F1, POU6F1, POU6F2, PPARA, PPARD, PPARG, PPP1R10, PPP1R13L, PPP2R3B, PRB3, PRB4, PRDM1, PRDM10, PRDM12, PRDM13, PRDM14, PRDM15, PRDM16, PRDM2, PRDM4, PRDM5, PRDM6, PRDM7, PRDM8, PRDM9, PREB, PRMT3, PROP1, PROX1, PROX2, PRR12, PRR3, PRRX1, PRRX2, PSMD11, PSMD12, PTF1A, RAD51, RAG1, RAPGEF3, RAPGEF4, RAPGEF5, RARA, RARB, RARG, RAX, RAX2, RBAK, RBM10, RBM20, RBM22, RBM26, RBM27, RBM5, RBM6, RBPJ, RBPJL, RBSN, RC3H1, RC3H2, RCOR1, RCOR2, RCOR3, REL, RELA, RELB, RELL2, REPIN1, RERE, REST, RFX1, RFX2, RFX3, RFX4, RFX5, RFX6, RFX7, RFXANK, RGS11, RGS6, RGS7, RGS9, RHOXF1, RHOXF2, RHOXF2B, RIOK2, RLF, RNASE2, RNF113A, RNF113B, RNF114, RNF125, RNF138, RNF166, RNF213, RORA, RORB, RORC, RPA2, RPA4, RREB1, RUNX1, RUNX2, RUNX3, RXRA, RXRB, RXRG, SALL1, SALL2, SALL3, SALL4, SATB1, SATB2, SCAPER, SCML4, SCRT1, SCRT2, SEBOX, SEMA4A, SETBP1, SETDB1, SETDB2, SF3A2, SF3A3, SHOX, SHOX2, SHPRH, SIM1, SIM2, SIX1, SIX2, SIX3, SIX4, SIX5, SIX6, SKI, SKIDA1, SKIL, SKOR1, SLC22A4, SLC2A4RG, SLC30A9, SLC39A10, SLC4A10, SMAD1, SMAD2, SMAD3, SMAD4, SMAD5, SMAD6, SMAD7, SMAD9, SMARCA1, SMARCA5, SMARCC1, SMARCC2, SMARCE1, SNAI1, SNAI2, SNAI3, SNAPC4, SOHLH1, SOHLH2, SORBS2, SOX1, SOX10, SOX11, SOX12, SOX13, SOX14, SOX15, SOX17, SOX18, SOX2, SOX21, SOX3, SOX30, SOX4, SOX5, SOX6, SOX7, SOX8, SOX9, SP1, SP100, SP110, SP140, SP2, SP3, SP4, SP5, SP6, SP7, SP8, SPDEF, SPI1, SPIB, SPIC, SRCAP, SREBF1, SREBF2, SRF, SRY, SSB, SSH1, SSH2, SSH3, SSRP1, ST18, STAT1, STAT2, STAT3, STAT4, STAT5A, STAT5B, STAT6, SUZ12, TAL1, TAL2, TAX1BP1, TBR1, TBX1, TBX10, TBX15, TBX18, TBX19, TBX2, TBX20, TBX21, TBX22, TBX3, TBX4, TBX5, TBX6, TBXT, TCEAL8, TCF12, TCF15, TCF19, TCF20, TCF21, TCF23, TCF25, TCF3, TCF4, TCF7, TCF7L1, TCF7L2, TCFL5, TEAD1, TEAD2, TEAD3, TEAD4, TEF, TERB1, TERF1, TERF2, TERF2IP, TET1, TFAM, TFAP2A, TFAP2B, TFAP2C, TFAP2D, TFAP2E, TFAP4, TFCP2, TFCP2L1, TFDP1, TFDP2, TFDP3, TFE3, TFEB, TFEC, TGIF1, TGIF2, TGIF2LX, TGIF2LY, THAP1, THAP10, THAP11, THAP12, THAP2, THAP3, THAP4, THAP5, THAP6, THAP7, THAP8, THAP9, THRA, THRB, TIGD2, TIGD3, TIGD4, TIGD5, TIGD6, TIGD7, TIPARP, TLX1, TLX2, TLX3, TOE1, TOX, TOX2, TOX3, TOX4, TP53, TP63, TP73, TPRX1, TRAFD1, TRERF1, TRIM23, TRIM3, TRIM32, TRIT1, TRMT1, TRMT1L, TRPS1, TSC22D1, TSC22D2, TSC22D3, TSC22D4, TSHZ1, TSHZ2, TSHZ3, TTF1, TUB, TUT1, TUT4, TUT7, TWIST1, U2AF1, U2AF1L4, UBE2K, UBP1, UBR4, UBTF, UNCX, UNK, UNKL, USF1, USF2, USF3, USP39, VAX1, VAX2, VDR, VENTX, VEZF1, VPS72, VSX1, VSX2, WDHD1, WIZ, WNT8B, WT1, XBP1, XPA, YBX1, YBX2, YBX3, YEATS2, YEATS4, YOD1, YY1, YY2, ZBED1, ZBED2, ZBED3, ZBED4, ZBP1, ZBTB1, ZBTB10, ZBTB11, ZBTB12, ZBTB14, ZBTB16, ZBTB17, ZBTB18, ZBTB2, ZBTB20, ZBTB21, ZBTB22, ZBTB24, ZBTB25, ZBTB26, ZBTB3, ZBTB32, ZBTB33, ZBTB34, ZBTB35, ZBTB37, ZBTB38, ZBTB39, ZBTB4, ZBTB40, ZBTB41, ZBTB43, ZBTB44, ZBTB45, ZBTB46, ZBTB47, ZBTB48, ZBTB49, ZBTB5, ZBTB6, ZBTB7A, ZBTB7B, ZBTB7C, ZBTB9, ZC3H10, ZC3H11A, ZC3H13, ZC3H14, ZC3H15, ZC3H18, ZC3H3, ZC3H4, ZC3H6, ZC3H7A, ZC3H7B, ZC3H8, ZC3HAV1, ZDHHC11, ZDHHC19, ZEB1, ZEB2, ZFAT, ZFHX2, ZFHX3, ZFHX4, ZFP1, ZFP14, ZFP2, ZFP28, ZFP3, ZFP30, ZFP36, ZFP36L1, ZFP36L2, ZFP37, ZFP41, ZFP42, ZFP57, ZFP62, ZFP64, ZFP69, ZFP69B, ZFP82, ZFP90, ZFP91, ZFP92, ZFPM1, ZFPM2, ZFR, ZFR2, ZFX, ZFY, ZFYVE26, ZGPAT, ZHX1, ZHX2, ZHX3, ZIC1, ZIC2, ZIC3, ZIC4, ZIC5, ZIK1, ZIM2, ZIM3, ZKSCAN1, ZKSCAN2, ZKSCAN3, ZKSCAN4, ZKSCAN5, ZKSCAN7, ZKSCAN8, ZMAT1, ZMAT2, ZMAT3, ZMAT4, ZMAT5, ZNF10, ZNF100, ZNF101, ZNF106, ZNF107, ZNF112, ZNF114, ZNF117, ZNF12, ZNF121, ZNF124, ZNF132, ZNF133, ZNF134, ZNF135, ZNF136, ZNF138, ZNF14, ZNF140, ZNF141, ZNF142, ZNF143, ZNF146, ZNF148, ZNF154, ZNF155, ZNF157, ZNF16, ZNF160, ZNF165, ZNF169, ZNF17, ZNF174, ZNF175, ZNF177, ZNF18, ZNF180, ZNF181, ZNF182, ZNF184, ZNF189, ZNF19, ZNF195, ZNF197, ZNF2, ZNF20, ZNF200, ZNF202, ZNF205, ZNF207, ZNF208, ZNF211, ZNF212, ZNF213, ZNF214, ZNF215, ZNF217, ZNF219, ZNF22, ZNF221, ZNF222, ZNF223, ZNF224, ZNF225, ZNF226, ZNF227, ZNF229, ZNF23, ZNF230, ZNF232, ZNF233, ZNF234, ZNF235, ZNF236, ZNF239, ZNF24, ZNF248, ZNF25, ZNF250, ZNF251, ZNF253, ZNF254, ZNF256, ZNF257, ZNF26, ZNF260, ZNF263, ZNF264, ZNF266, ZNF267, ZNF268, ZNF273, ZNF274, ZNF275, ZNF276, ZNF277, ZNF28, ZNF280A, ZNF280B, ZNF280C, ZNF280D, ZNF281, ZNF282, ZNF283, ZNF284, ZNF285, ZNF286A, ZNF287, ZNF292, ZNF296, ZNF3, ZNF30, ZNF300, ZNF302, ZNF304, ZNF311, ZNF317, ZNF318, ZNF319, ZNF32, ZNF320, ZNF322, ZNF324, ZNF326, ZNF329, ZNF331, ZNF333, ZNF334, ZNF335, ZNF337, ZNF33A, ZNF33B, ZNF34, ZNF341, ZNF343, ZNF345, ZNF346, ZNF347, ZNF35, ZNF350, ZNF354A, ZNF354B, ZNF354C, ZNF358, ZNF362, ZNF365, ZNF366, ZNF367, ZNF37A, ZNF382, ZNF383, ZNF384, ZNF385A, ZNF385B, ZNF385C, ZNF385D, ZNF391, ZNF394, ZNF395, ZNF396, ZNF398, ZNF404, ZNF407, ZNF408, ZNF41, ZNF410, ZNF414, ZNF415, ZNF416, ZNF417, ZNF418, ZNF419, ZNF420, ZNF423, ZNF425, ZNF426, ZNF428, ZNF429, ZNF43, ZNF430, ZNF431, ZNF432, ZNF433, ZNF436, ZNF438, ZNF439, ZNF44, ZNF440, ZNF441, ZNF442, ZNF443, ZNF444, ZNF445, ZNF446, ZNF449, ZNF45, ZNF451, ZNF454, ZNF460, ZNF461, ZNF462, ZNF467, ZNF468, ZNF470, ZNF471, ZNF473, ZNF474, ZNF479, ZNF48, ZNF480, ZNF483, ZNF484, ZNF485, ZNF486, ZNF487, ZNF488, ZNF490, ZNF491, ZNF493, ZNF496, ZNF497, ZNF500, ZNF501, ZNF502, ZNF503, ZNF506, ZNF507, ZNF510, ZNF511, ZNF512, ZNF512B, ZNF513, ZNF514, ZNF516, ZNF517, ZNF518A, ZNF518B, ZNF519, ZNF521, ZNF524, ZNF526, ZNF527, ZNF528, ZNF529, ZNF530, ZNF532, ZNF536, ZNF540, ZNF541, ZNF543, ZNF544, ZNF546, ZNF547, ZNF548, ZNF549, ZNF550, ZNF551, ZNF552, ZNF554, ZNF555, ZNF556, ZNF557, ZNF558, ZNF559, ZNF560, ZNF561, ZNF562, ZNF563, ZNF564, ZNF565, ZNF566, ZNF567, ZNF568, ZNF569, ZNF57, ZNF570, ZNF571, ZNF572, ZNF573, ZNF574, ZNF575, ZNF576, ZNF577, ZNF578, ZNF579, ZNF580, ZNF581, ZNF582, ZNF583, ZNF584, ZNF585A, ZNF585B, ZNF586, ZNF587, ZNF589, ZNF592, ZNF593, ZNF594, ZNF595, ZNF596, ZNF597, ZNF598, ZNF599, ZNF600, ZNF605, ZNF606, ZNF607, ZNF608, ZNF609, ZNF610, ZNF611, ZNF613, ZNF615, ZNF616, ZNF618, ZNF619, ZNF620, ZNF621, ZNF622, ZNF623, ZNF624, ZNF625, ZNF626, ZNF627, ZNF628, ZNF629, ZNF638, ZNF639, ZNF641, ZNF644, ZNF646, ZNF648, ZNF649, ZNF652, ZNF653, ZNF654, ZNF655, ZNF658, ZNF660, ZNF662, ZNF664, ZNF665, ZNF667, ZNF668, ZNF669, ZNF670, ZNF671, ZNF672, ZNF674, ZNF675, ZNF676, ZNF677, ZNF678, ZNF679, ZNF680, ZNF681, ZNF682, ZNF683, ZNF684, ZNF687, ZNF688, ZNF689, ZNF69, ZNF691, ZNF692, ZNF695, ZNF696, ZNF697, ZNF699, ZNF7, ZNF70, ZNF700, ZNF701, ZNF703, ZNF704, ZNF705A, ZNF705D, ZNF706, ZNF707, ZNF708, ZNF709, ZNF71, ZNF710, ZNF711, ZNF713, ZNF714, ZNF716, ZNF717, ZNF718, ZNF721, ZNF738, ZNF74, ZNF740, ZNF746, ZNF747, ZNF749, ZNF750, ZNF75A, ZNF75D, ZNF76, ZNF761, ZNF763, ZNF764, ZNF765, ZNF766, ZNF768, ZNF77, ZNF770, ZNF771, ZNF772, ZNF773, ZNF774, ZNF775, ZNF776, ZNF777, ZNF778, ZNF780A, ZNF780B, ZNF782, ZNF783, ZNF784, ZNF786, ZNF787, ZNF789, ZNF79, ZNF790, ZNF791, ZNF792, ZNF793, ZNF799, ZNF8, ZNF80, ZNF800, ZNF804A, ZNF804B, ZNF805, ZNF808, ZNF81, ZNF821, ZNF823, ZNF827, ZNF829, ZNF83, ZNF830, ZNF831, ZNF835, ZNF836, ZNF837, ZNF839, ZNF84, ZNF841, ZNF843, ZNF845, ZNF846, ZNF85, ZNF875, ZNF90, ZNF91, ZNF92, ZNF93, ZNF98, ZNF99, ZNFX1, ZRSR2, ZSCAN1, ZSCAN10, ZSCAN12, ZSCAN16, ZSCAN18, ZSCAN2, ZSCAN20, ZSCAN21, ZSCAN22, ZSCAN23, ZSCAN25, ZSCAN26, ZSCAN29, ZSCAN31, ZSCAN32, ZSCAN4, ZSCAN5A, ZSCAN5B, ZSCAN9, ZUP1, ZXDA, ZXDB, ZXDC, ZZZ3
